Gene lists read by software from the paper's tables and supplementary files (Rummagene). Names were converted to human gene symbols, whatever the organism studied; row order is not kept.

Genes (216): AANAT, AARS1, AASS, ABAT, ACADM, ACADSB, ACAT2, ACMSD, ACO2, ACOT2, ACOT7, ACSL5, ACY1, ADSS1, ADSS2, AGXT, AGXT2, AHCY, ALAS1, ALDH1B1, ALDH3B1, ALDH4A1, ALDH5A1, ALDH6A1, ALDH7A1, AMDHD1, AMT, AOC2, AOC3, ARG1, ASL, ASNS, ASNSD1, ASPA, ASS1, ATP7A, AUH, AZIN1, BCHE, BCKDHA, BCKDHB, BDH2, BHMT, CACNA1A, CARNS1, CARS1, CBS, CGA, CHDH, CHPT1, CHRNB2, CKM, CLN3, CPS1, CPT1C, CTH, CTPS1, CTPS2, CYP39A1, DBT, DCT, DDAH1, DDC, DHPS, DLD, DLST, DMGDH, DOHH, DRD2, DRD4, EHHADH, EIF5A, ENOPH1, EPRS1, ETNK2, FLNB, FOXE3, GATM, GCAT, GCH1, GFPT1, GFPT2, GGT1, GGT5, GGT6, GGT7, GLDC, GLS2, GLUD1, GMPS, GNMT, GOT1, GPAT4, GPT, GPT2, GPX1, GPX3, GPX4, GRIN2A, GSR, GSS, GSTA4, GSTK1, GSTM1, GSTM2, GSTM3, GSTT2, HAGH, HAL, HDC, HEMK1, HGD, HIBADH, HNF4A, HPD, HPDL, HPRT1, HSD17B10, HTATIP2, HTT, IARS2, IVD, KYAT1, KYAT3, KYNU, LAP3, LARS1, MAOA, MAOB, MARS2, MAT1A, MCCC1, MCCC2, MDH1, MDH2, MLYCD, MMUT, MTHFD1, NAGS, NARS2, NQO1, NR4A2, OAT, OAZ3, ODC1, OGDH, OTC, OXCT1, P4HA1, P4HA2, PADI2, PAH, PARS2, PCK1, PCYOX1L, PDHX, PDPR, PEMT, PFAS, PLA2G5, PNPLA6, PPAT, PRG3, PRKN, PRODH, PRODH2, PSAT1, PSMA8, PSMB7, PSMD9, PYCR1, PYCR2, QDPR, QPRT, RARS1, RARS2, SARDH, SARS2, SDHA, SDHD, SDS, SLC16A10, SLC1A4, SLC22A4, SLC22A5, SLC25A15, SLC27A1, SLC36A1, SLC38A2, SLC38A4, SLC3A2, SLC43A1, SLC43A2, SLC5A7, SLC6A3, SLC6A8, SLC7A10, SLC7A11, SLC7A8, SMOX, SRM, SRR, SUCLG1, SULT1A1, TACR3, TAT, TDO2, TGFB2, TH, TXNRD3, UPB1, UROC1, VARS1, VARS2, VHL, YARS2
Column: pone.0047303.s002.xlsx-AA_catabolism-Gene_name
Caption: Heat maps of genes contributing to the enrichment of the gene sets within selected clusters of processes. For each of those genes, fold changes (FC) of signal intensity of the treatment group in comparison with the reference group at week 0 were calculated and expressed in a heat map. Red colour represents up regulation and green colour represents down regulation of a gene in comparison with the reference group. Additionally, genes contained in gene sets describing fatty acid oxidation are expressed.(XLSX)  Click here for additional data file

Genes (152): ABCB6, ACADSB, ACLY, ACMSD, ACO2, ACOT2, ACOT4, ACOT6, ACOT9, ACSS1, ACSS2, ALAS1, ALDH1L1, ANK1, BAX, BDH2, CBR1, CIAO1, CIAO3, CISD1, COASY, COQ3, COQ5, COQ6, COQ9, COX10, COX15, CPS1, CYCS, CYP1A2, DBT, DCAKD, DCXR, DHFR, DLAT, DLD, DLST, EHHADH, ENPP1, FASTKD1, FASTKD2, FASTKD3, FASTKD4, FDXR, FECH, FLAD1, FLNB, FMO2, GCDH, GCH1, GFPT1, GNMT, GOT1, GPAT4, GRB10, GYG1, GYS1, HAAO, HIBADH, HMGCR, IDH2, IDH3A, IDH3B, IDH3G, IGF1, IREB2, ISCA2, ISCU, KYAT3, KYNU, LDHB, LIAS, LIPT2, MAT1A, MCCC2, MDH1, MDH2, MLYCD, MMAB, MOCS1, MOCS2, MOCS3, MTHFD1, MTHFD1L, MTHFD2, MTOR, MVD, MVK, NADSYN1, NAMPT, NDUFA5, NDUFA7, NDUFB8, NDUFC2, NDUFS1, NDUFS4, NDUFV2, NFU1, NMNAT1, NMNAT2, NMNAT3, NUBP1, NUDT7, OGDH, OXA1L, PAH, PANK3, PCBD1, PCBD2, PCK1, PCK2, PDHA1, PDHX, PDK2, PDP1, PDP2, PDPR, PDSS1, PDSS2, PDXK, PGLS, PGM2, PHKA1, PMVK, PPARGC1A, PPOX, PPP1CA, PTH, PYGB, QDPR, QPRT, RSAD1, SDHA, SDHB, SDHC, SDHD, SLC16A1, SLC25A12, SLC25A13, SLC25A39, SLC27A3, SPR, SUCLA2, SUCLG1, TAT, TDO2, TMEM14C, TPI1, UBIAD1, UQCR10, UQCRC1, UQCRH
Column: pone.0047303.s002.xlsx-TCA_cycle-Gene_name

Genes (361): AASS, ABCB6, ABCB8, ACADM, ACADVL, ACO2, ACSL3, ACSL4, ACSL5, AFG3L2, AIFM1, AIFM2, AIFM3, ALDH1L1, ALDH4A1, ALDH5A1, ALDOA, ALDOC, AP2M1, AP2S1, APAF1, APEX2, APH1A, APP, ASL, ASPNAT, ASS1, ATAD3A, ATP2A1, ATP4A, ATP5F1A, ATP5F1B, ATP5F1C, ATP5F1D, ATP5F1E, ATP5IF1, ATP5MC3, ATP5ME, ATP5MF, ATP5PB, ATP5PF, ATP5PO, ATP6AP2, ATP6V0A1, ATP6V0A2, ATP6V0B, ATP6V0E1, ATP6V1A, ATP6V1B2, ATP6V1E1, ATP6V1E2, ATP6V1G3, ATP6V1H, BAK1, BAX, BCKDHB, BCL2, BCS1L, BNIP3, CACNA1D, CACNA1F, CALM3, CAPN10, CASP12, CASP7, CBR4, CDK5, CDK5R1, CDS2, CHCHD3, CHDH, CISD1, CLTC, COQ10B, COX10, COX11, COX17, COX4I1, COX5A, COX5B, COX6A1, COX6B1, COX6C, COX7A1, COX7A2, COX7B, COX8A, COXFA4, CPS1, CPT1C, CPT2, CR1L, CRLS1, CRYZ, CSDE1, CYB561A3, CYB5B, CYB5R1, CYBA, CYC1, CYCS, CYP11A1, CYP1A2, DDIT4, DLAT, DLD, DLST, DMAC2L, DMGDH, DNAH2, DNAJC19, DNM1L, DUSP18, ECSIT, ENO3, ENOX1, ENPP1, ERO1A, ETFA, ETFB, ETFDH, FADS1, FADS2, FADS3, FASTKD1, FASTKD2, FASTKD3, FASTKD4, FDX2, FDXR, FECH, FIS1, FLNB, FRRS1, GAPDHS, GCAT, GCDH, GFPT1, GHITM, GIMAP5, GJA1, GLRX2, GLUD1, GMPR, GNMT, GNPDA1, GOT1, GPAT2, GPR37, GPX4, GRB10, GRIN2A, GRIN2C, GSR, GSTK1, GUF1, GYG1, GYS1, HCCS, HERC2, HSD17B10, HSPD1, IDH2, IDH3A, IDH3B, IDH3G, IGF1, IMMT, ITPR2, IVD, LDHB, LETM1, LHPP, LPL, MAOA, MAOB, MAPK1, MAPK3, MARCHF3, MAVS, MCCC1, MDH1, MDH2, MFF, MFN1, MFN2, MICU1, MLXIP, MPST, MPV17, MRPL17, MRPL45, MRPS21, MRS2, MSTO1, MTCH2, MTFP1, MTHFD1, MTHFD2, MTOR, MTX1, MTX2, MUL1, MYO19, NDUFA1, NDUFA10, NDUFA12, NDUFA13, NDUFA3, NDUFA5, NDUFA7, NDUFA9, NDUFAF1, NDUFAF4, NDUFB10, NDUFB11, NDUFB2, NDUFB3, NDUFB5, NDUFB6, NDUFB7, NDUFB8, NDUFB9, NDUFC1, NDUFC2, NDUFS1, NDUFS2, NDUFS3, NDUFS4, NDUFS5, NDUFS6, NDUFS7, NDUFS8, NDUFV1, NDUFV2, NDUFV3, NKX1-1, NNT, NQO1, NRM, NXN, OGDH, OPA1, OTC, OXA1L, PARK7, PCK1, PFKM, PFKP, PGK1, PGM2, PHB1, PHB2, PHKA1, PIPOX, PLCB4, PLCD1, PMPCB, POLG, POLR2C, POLR2D, POLR2G, POR, PPA1, PPARGC1A, PPIF, PPP1CA, PPP3CA, PPP3CB, PPP3CC, PRKAR2B, PRODH, PRODH2, PSEN1, PTH, PYCR1, PYCR2, PYGB, QDPR, RHOT2, SAMM50, SARDH, SARM1, SCCPDH, SDHA, SDHB, SDHC, SDHD, SFXN1, SFXN3, SH3GLB1, SLC18A1, SLC25A1, SLC25A10, SLC25A11, SLC25A12, SLC25A13, SLC25A15, SLC25A17, SLC25A18, SLC25A19, SLC25A21, SLC25A22, SLC25A23, SLC25A25, SLC25A27, SLC25A28, SLC25A29, SLC25A3, SLC25A34, SLC25A35, SLC25A39, SLC25A4, SLC25A40, SLC25A45, SLC25A46, SLC25A48, SLC25A51, SLC27A1, SLC3A1, SLC6A3, SMCP, SMOX, SNN, SQOR, STAR, STEAP2, STOML2, SUCLA2, SUCLG1, SUN1, SURF1, TAF4B, TBPL1, TCIRG1, TIMM17A, TIMM44, TIMM50, TIMM8B, TMEM11, TMEM70, TMX4, TOMM22, TOMM5, TOMM6, TOMM7, TPI1, TXN2, TXNRD2, TXNRD3, UBE2G2, UCHL1, UQCR10, UQCRC1, UQCRC2, UQCRFS1, UQCRH, VDAC1, VDAC2, VGF, WASF1
Column: pone.0047303.s002.xlsx-Oxidative_phosphorylation-Gene_name

Genes (103): ACACB, ACADL, ACADM, ACADS, ACOT13, AHCY, ALDH3B1, ALDH5A1, ALDOC, CBR4, CDA, CHST11, CHST2, CHST5, COX10, CRYZ, CTH, CYP17A1, CYP1A2, CYP20A1, CYP39A1, CYP46A1, CYP51A1, CYP7B1, DCTPP1, DHPS, EEF1E1, EEF1G, FDFT1, FDPS, FMO1, FMO2, FMO3, FMO4, FMO5, FNTB, GAL3ST1, GAL3ST4, GFPT1, GGT6, GNMT, GPX1, GPX3, GPX4, GPX6, GSR, GSS, GSTA2, GSTA4, GSTK1, GSTM1, GSTM2, GSTM3, GSTM4, GSTM5, GSTO1, GSTT2, HPGDS, HPRT1, HS2ST1, HS3ST3A1, HSD17B10, IDE, IDH2, KCNAB1, KCNJ10, KCNMA1, MAOA, MAT1A, MGST3, MMAB, NAA40, NAT1, NAT10, NAT14, NNMT, NUS1, ODC1, PAPSS1, PCBD1, PCBD2, PDSS1, PFKM, PFKP, PPAT, RRM1, SMOX, SOD2, SRR, SULT1A1, SULT1C2, SULT1E1, SULT2A1, SULT2B1, TK1, TRPM8, UBIAD1, UGDH, UGP2, UGT1A10, UGT1A9, UGT2A3, USP16
Column: pone.0047303.s002.xlsx-Oxidative_stress_response-Gene_name

Genes (436): A2M, ABCB9, ACSL1, ACTN1, ACVR1B, ADA, ADAM10, ADIPOQ, ADORA2B, AHCTF1, ALAS2, ALDH1A2, ALOX5, ALOX5AP, ANGPT1, ANKRD54, ANXA3, AP3B1, AP3D1, APOA1, APOBEC1, AQP4, ARRB2, ATF1, ATF2, ATM, BAD, BARX1, BCL11A, BCL11B, BCL2L1, BCL3, BCL6, BLOC1S3, BMI1, BMP4, BPGM, BST2, BTK, BTLA, C1QA, C1RL, C1S, C2, C4B, C5AR1, C6, C8A, C8B, C8G, CALCR, CARD9, CASP3, CASP8, CAV1, CBLB, CCR1, CCR2, CD2, CD226, CD24, CD27, CD274, CD3D, CD3E, CD4, CD40LG, CD46, CD48, CD5, CD55, CD74, CD79B, CD81, CD83, CD86, CD8B, CDKN1B, CDKN2A, CEBPA, CFB, CFD, CFH, CFI, CHD7, CHUK, CLCF1, CLEC2D, CNTFR, COLEC12, COMMD7, CORO1A, CREBBP, CRIP2, CRIP3, CSF1, CSF1R, CSF2RB, CSK, CTNNB1, CTRB1, CX3CL1, CXCL12, CXCL9, CXCR2, CYP27B1, DAB2IP, DBH, DCLRE1C, DDOST, DOCK2, DTX1, DUOX2, EDN2, EFNB1, EGR1, EIF2AK2, ELF1, ELF4, ELMOD2, EPAS1, ERBB2, F7, FAS, FCGR1A, FKBP1B, FLT3, FNTA, FOXJ1, FOXO3, FOXP1, FPR1, FPR3, FUT7, FZD5, FZD7, GAB1, GBP1, GHR, GLMN, GMPR2, GRB2, GSK3B, H2AC20, H2AC21, H2AC25, H2AC4, H2AC8, H2AJ, H2BC14, H2BC15, H2BC21, H2BC3, H4C14, H4C16, H4C3, H4C4, H4C8, HCK, HDAC4, HDAC9, HGF, HHEX, HMGB3, HOXB3, HOXB7, HSP90AA1, ICOSLG, ID2, IDO1, IFIT1, IFIT2, IFNAR2, IFNG, IGBP1, IHH, IKBKG, IKZF1, IL12B, IL12RB1, IL15RA, IL18, IL1A, IL1B, IL1RAP, IL21R, IL2RA, IL2RB, IL31RA, IL36R, IL4, IL4R, IL5RA, IL6, IL6R, IL6ST, IL7, IL7R, INHBA, INSR, IRAK2, IRAK3, IRF1, IRF2, IRF7, IRF9, ITCH, ITGAL, ITGAM, ITGB2, ITK, JAK1, JAK2, JAK3, JAM3, JUNB, KAT6A, KAT8, KDR, KLF10, KLF13, KLHL6, KLRK1, KMT2A, KMT2E, LAX1, LCK, LIFR, LILRB3, LRP5, LRRC17, LYL1, LYN, LYST, MACROH2A2, MAP2K3, MAP2K7, MAP3K1, MAPKAPK3, MASP2, MCL1, MEF2A, MEF2C, MEIS1, MERTK, MET, MINK1, MITF, MOG, MS4A2, MSH2, MUC4, MYD88, MYH9, MYLK3, MYO1E, NBN, NCF1, NCK2, NCOR1, NF1, NFAM1, NFKBIA, NHEJ1, NKAP, NKX3-2, NLRC3, NLRC5, NLRP3, NOD1, NOS2, NRARP, NUMBL, NUP85, P2RX7, PATZ1, PAX1, PELI1, PF4, PGLYRP1, PGM3, PIAS1, PIK3CA, PIK3CB, PIK3R1, PIK3R2, PIM1, PLA2G4A, PLCG1, PLCG2, PLD2, PLEKHA1, PLG, PLSCR1, PML, PNP, POLM, POLR3B, POU2F2, PRAM1, PRDM1, PRF1, PRKCB, PRKCD, PRKCI, PRKCQ, PRKD2, PRKDC, PSMB9, PTK2B, PTPN22, PTPN6, PTPRC, PTPRF, PYCARD, RAB27A, RAB4A, RAG2, RARA, RBM15, RBP1, RC3H1, RELA, RELB, RHOH, RIGI, RIPK1, RNF31, ROGDI, RORC, RPA1, RPL22, RPS27A, RPS6KA1, RPS6KA2, RPS6KA5, RSAD2, RUNX1, SAMHD1, SASH3, SBDS, SCGB1A1, SCIN, SELE, SERPINB9, SERPING1, SGPL1, SHC1, SHH, SIT1, SIX1, SIX4, SLA2, SLC11A1, SLC11A2, SLC25A38, SLIT3, SMAD3, SNCA, SNRPB, SNRPD3, SOCS1, SOS1, SOX4, SOX6, SP1, SP100, SP3, SPI1, SRC, SSB, STAP1, STAT1, STAT3, STAT5A, STAT5B, STAT6, STING1, SWAP70, TAB2, TACC3, TAP1, TARBP2, TBX21, TCF21, TCF3, TCF7, TCN1, TEK, TGFBR1, TGFBR2, TGFBR3, THOC5, THPO, THRA, THY1, TIGIT, TIMP1, TIRAP, TLR2, TLR4, TLR7, TLR8, TMEM102, TNF, TNFRSF14, TNFRSF4, TNFSF13, TOB2, TP53, TRAF2, TRIM21, TRIM56, TTC7A, TWSG1, TXK, TYR, UBD, UBE2V1, UNC119, VAV1, VNN1, VPREB1, VSIG4, VTCN1, WAS, WNT3A, WNT5A, WWP1, XRCC5, ZBTB16, ZBTB32, ZC3H8, ZC3HAV1, ZEB1, ZP3
Column: pone.0047303.s002.xlsx-Adaptive_immunity-Gene_name

Genes (68): AGPAT2, BMP1, BMP3, BMP4, BSCL2, CEBPA, CELF1, CFD, CNTFR, CTNNB1, CYP26A1, CYP26B1, DLK1, DVL1, EBF1, EPAS1, FAS, FOXC2, GADD45A, GATA3, GATA4, HMGA1, ID3, IL6ST, IRS1, IRS2, KLF5, KLF7, LIFR, LPIN1, LPIN2, MEF2A, MEF2B, MEF2C, MIXL1, NCOA1, NCOA2, NCOR1, NR1H3, NR2F1, OSM, PLIN1, PLIN2, PNPLA3, PPARA, PPARD, PTGIS, RARA, RETN, RXRG, SFRP4, SLC2A4, SMAD3, SOCS1, SP1, SPOCK1, SREBF1, STAT1, STAT2, STAT3, STAT5A, STAT5B, STAT6, TLE3, TNF, UCP1, WNT10B, WWTR1
Column: pone.0047303.s002.xlsx-Adipogenesis-Gene_name

Genes (88): ABCD1, ACAA2, ACACB, ACADL, ACADM, ACADS, ACADVL, ACAT1, ACOT8, ACOX1, ACOX2, ACOX3, ACOXL, ACSBG2, ACSL1, ACSL3, ACSL4, ACSL5, ACSL6, ACSS2, ADH7, ADIPOQ, ADIPOR1, ADIPOR2, AKT1, AKT2, ALOX12, APOM, BDH2, C1QTNF2, CAB39, CAB39L, CD36, CHKB, CNR1, CPT1A, CPT1B, CPT2, CRAT, DBI, DECR1, DLD, ECHS1, EHHADH, ETFDH, FABP1, GCDH, GK2, GPD2, GSTT2, HACL1, HADH, HADHA, HADHB, HAO1, HSD17B4, IRS1, IRS2, LIPC, LIPE, LIPF, LPL, MAPK14, MLYCD, MTOR, PECR, PEX13, PEX5, PEX7, PHYH, PNPLA2, POR, PPARA, PPARG, PPARGC1A, PRKAA1, PRKAA2, PRKAB1, PRKAB2, PRKAG1, PRKAG2, PRKAG3, SCP2, SLC25A20, STK11, STRADA, STRADB, TPI1
Column: pone.0047303.s002.xlsx-FA-oxidation-Gene_name

Paper: PMC3479095
